Gene lists read by software from the paper's tables and supplementary files (Rummagene). Names were converted to human gene symbols, whatever the organism studied; row order is not kept.

Genes (2323): A2M, A2ML1, AASS, ABAT, ABCA1, ABCA10, ABCA12, ABCA3, ABCA4, ABCA9, ABCB1, ABCC2, ABCD3, ABHD12B, ABHD2, ABLIM1, ABLIM3, ACADL, ACBD4, ACBD7, ACE2, ACER3, ACHE, ACOT11, ACOXL, ACSF3, ACSL3, ACSL5, ACSM3, ACSS1, ACSS3, ACTA1, ACTA2, ACTBL2, ACTR3C, ACVR1B, ADAM23, ADAMTS18, ADAMTS19, ADAMTS5, ADAMTS7, ADAMTS9, ADAMTSL1, ADAMTSL5, ADAT2, ADCY1, ADCY6, ADD2, ADGRA2, ADGRB3, ADGRE1, ADGRF1, ADGRG1, ADGRL2, ADGRL3, ADHFE1, ADIRF, ADORA1, ADORA2A, ADPRHL1, ADRA1D, ADRA2A, ADRA2C, ADRB1, ADRB2, ADSS1, ADTRP, AEBP1, AFAP1L2, AGAP1, AGAP3, AGAP9, AGBL1, AGPAT2, AGPAT3, AGR2, AGR3, AGRN, AHDC1, AHNAK2, AHR, AIG1, AK3, AK4, AK9, AKAP12, AKAP6, AKR1B1, AKR1B15, AKR1E2, AKT3, ALCAM, ALDH1A1, ALDH1A2, ALDH1A3, ALDH3A2, ALDH4A1, ALOX15, ALOX5, ALOXE3, ALPK2, ALPP, ALS2CL, AMIGO1, AMOT, AMOTL1, AMOTL2, AMT, ANK1, ANK2, ANK3, ANKDD1B, ANKH, ANKK1, ANKRD1, ANKRD2, ANKRD23, ANKRD33, ANKRD33B, ANKRD34A, ANKRD34B, ANKRD35, ANKRD44, ANKRD63, ANKRD65, ANLN, ANOS1, ANTXR1, ANXA3, ANXA8, ANXA8L1, ANXA9, AOC2, AOX1, AP1S3, AP3B2, APBA2, APBB1, APBB2, APLF, APLN, APLP2, APMAP, APOA2, APOBEC3B, APOBEC3C, APOBEC3D, APOBEC3F, APOBEC3G, APOBEC3H, APOD, APOL1, AQP7B, ARAP2, ARAP3, ARC, AREG, ARFGEF3, ARG2, ARHGAP22, ARHGAP23, ARHGAP26, ARHGAP35, ARHGAP40, ARHGAP44, ARHGEF10L, ARHGEF11, ARHGEF26, ARHGEF28, ARHGEF3, ARHGEF40, ARK2C, ARL10, ARL15, ARMC3, ARRB1, ARSH, ARSI, ARSJ, ART4, ARTN, ARVCF, ASAH1, ASAP2, ASB18, ASB2, ASNS, ASPG, ASPM, ASRGL1, ASTN2, ATG16L2, ATG9B, ATP10A, ATP2C2, ATP6V0E2, ATP6V1C2, ATP6V1E2, ATP8B1, ATP8B2, AXL, B3GNT3, B3GNT9, B4GALNT2, B4GALNT3, B4GALNT4, B4GALT6, BACE1, BACE2, BAMBI, BATF, BATF2, BBS9, BCAM, BCAN, BCAS4, BCAT1, BCAT2, BCL2, BCL2L1, BCL2L11, BCL7A, BDKRB2, BDNF, BEND7, BEST1, BEX2, BICD1, BICDL1, BICDL2, BID, BIK, BIN1, BIRC3, BIRC5, BLACAT1, BLTP3A, BMAL1, BMAL2, BMP6, BMP7, BMPR1A, BNIPL, BRME1, BRSK1, BSPRY, BTBD19, BTBD3, BTC, BTG2, BTG4, BTN2A2, BUB1, BUB1B, C11orf16, C11orf52, C11orf71, C14orf132, C17orf113, C19orf33, C1QTNF1, C1QTNF2, C1R, C1RL, C1S, C1orf116, C1orf210, C1orf216, C1orf226, C1orf56, C21orf58, C2orf15, C3, C3orf52, C4B, C4BPB, C6orf132, C7orf57, CA11, CA12, CA13, CA8, CABLES1, CACHD1, CACNA1A, CACNA1C, CACNA2D3, CACNB2, CACNG4, CACNG8, CADM1, CADM4, CALCRL, CALHM4, CALN1, CAMK2D, CAPN14, CAPN3, CAPN8, CARD11, CARD16, CARD9, CARHSP1, CARMIL2, CASK, CASP1, CASP4, CASQ2, CAST, CASZ1, CATSPER2, CATSPERG, CAVIN1, CAVIN2, CBLN2, CBLN3, CBX4, CBX6, CBX7, CCBE1, CCDC102A, CCDC110, CCDC120, CCDC136, CCDC141, CCDC150, CCDC183, CCDC24, CCDC34, CCDC54, CCDC66, CCDC68, CCDC7, CCDC88C, CCDC9B, CCK, CCL2, CCL20, CCL28, CCL5, CCN1, CCNB3, CCND1, CCND2, CCNE2, CCNI2, CCNJL, CCR2, CCRL2, CCT6B, CD109, CD163, CD163L1, CD40, CD44, CD52, CD58, CD69, CD70, CD74, CD81, CD82, CD83, CD86, CD99, CDA, CDC14A, CDC20, CDC25B, CDC25C, CDC42EP3, CDC42EP5, CDC50B, CDC7, CDCA2, CDCA8, CDCP1, CDH10, CDH2, CDH8, CDHR3, CDIP1, CDK1, CDK14, CDK18, CDK5R2, CDK6, CDKN1A, CDKN2A, CDKN3, CDR2L, CDSN, CDYL2, CEACAM19, CEACAM6, CEL, CELF2, CELF5, CELSR1, CEMIP2, CENPA, CENPP, CENPS, CENPU, CENPV, CEP126, CEP41, CEP55, CERS3, CERS4, CES2, CES4A, CFAP300, CFAP57, CFAP70, CFAP92, CFAP96, CFB, CGN, CGNL1, CHAC1, CHAD, CHAF1B, CHAT, CHDH, CHGA, CHI3L2, CHRM3, CHRNA6, CHST15, CHST3, CHST4, CHST6, CIMAP1C, CIMAP3, CIT, CKAP2L, CLBA1, CLCA2, CLCN4, CLDN1, CLDN11, CLDN3, CLDN6, CLDN9, CLEC18A, CLGN, CLIC5, CLIP2, CLIP4, CLMN, CLTB, CLTRN, CLU, CLUL1, CLYBL, CMBL, CMPK2, CMTM7, CMYA5, CNBD2, CNGB1, CNIH3, CNKSR3, CNN1, CNN3, CNNM1, CNNM4, CNOT12, CNTN4, CNTN5, CNTNAP1, COL12A1, COL13A1, COL17A1, COL18A1, COL1A1, COL1A2, COL28A1, COL2A1, COL3A1, COL4A5, COL4A6, COL6A1, COL6A2, COL8A1, COL9A2, COLEC12, COLGALT2, COLQ, CORO2B, CPA4, CPAMD8, CPE, CPLX1, CPNE2, CPNE4, CPPED1, CPXM2, CRACD, CRACDL, CRACR2B, CRB3, CREB3L1, CREG2, CRIM1, CRIP1, CRISP3, CROT, CRTC1, CRYBG1, CRYBG2, CSF1, CSPG4, CSPG5, CST3, CST6, CSTA, CT45A5, CTAGE1, CTDSPL, CTF1, CTH, CTSE, CTSS, CTXN1, CUEDC1, CUL9, CUZD1, CX3CL1, CXADR, CXCL1, CXCL16, CXCL2, CXCL3, CXCL5, CXCL8, CYB5R5, CYBB, CYGB, CYLC1, CYP1A1, CYP1B1, CYP2C19, CYP2C9, CYP2D6, CYP2J2, CYP2S1, CYP7B1, CYSRT1, CYSTM1, CYYR1, DAAM2, DACT1, DAGLA, DAPK1, DBNDD1, DBNDD2, DCBLD1, DCDC2, DCLK2, DCLRE1A, DDAH1, DDB2, DDR1, DEFB103A, DENND11, DENND1C, DENND2B, DENND2D, DENND3, DEPDC1, DGAT2, DGCR6, DGKD, DGKG, DGKH, DHFR, DHRS1, DHRS11, DIAPH3, DIPK2A, DIS3L, DISC1, DISP2, DKK1, DKK2, DLC1, DLG2, DLG3, DLGAP1, DLGAP5, DMTN, DNAH17, DNAH3, DNAH5, DNAH6, DNAI3, DNAJC27, DNAJC6, DNASE1L3, DNMBP, DOCK10, DOCK8, DOK7, DOP1A, DPEP2, DPF1, DPP4, DPP7, DPYSL2, DPYSL3, DRAM1, DSC1, DSG1, DSG3, DTL, DTNA, DTNB, DTX1, DTX3, DUSP10, DUSP14, DUSP4, DUSP6, DYNC1I1, DYNLT2B, DYNLT4, E2F2, E2F7, EAF2, ECHDC2, ECM1, EDIL3, EDN1, EFCAB8, EFHD1, EFNA5, EFR3B, EGFL8, EGFR, EGLN3, EGR1, EHBP1L1, EHD2, EHF, EID2, EIF4E3, EIF5A2, ELAPOR1, ELF5, ELOVL7, EME1, EME2, EML1, EML6, EMP1, EMP2, EMP3, ENC1, ENO2, ENPEP, ENPP1, ENPP4, ENTPD2, ENTPD3, ENTPD6, ENTREP1, ENTREP2, EPB41, EPB41L1, EPB41L2, EPB41L4B, EPCAM, EPGN, EPHA1, EPHA10, EPHA2, EPHA4, EPHB6, EPHX1, EPHX4, EPN3, EPOP, EPS8, EPS8L1, ERCC6, ERI1, ERMAP, ERRFI1, ESCO2, ESPL1, ESPN, ESRP2, ESYT3, ETS1, ETV6, ETV7, EVC, EVPL, EVX1, EXOG, EXT1, EYA1, F2R, F2RL1, F3, F5, FAAH2, FABP4, FAH, FAHD2B, FAM111A, FAM111B, FAM171B, FAM20A, FAM241A, FAM24B, FAM47E, FAM86B1, FAM9C, FANCD2, FARP1, FAS, FAT1, FAT3, FAXC, FAXDC2, FBF1, FBLN2, FBLN5, FBN1, FBN2, FBXL16, FBXO36, FBXO41, FBXO44, FBXW10B, FCGR2B, FCHO1, FCMR, FCRL5, FDXR, FER1L5, FER1L6, FETUB, FEZ1, FGF1, FGF12, FGF14, FGF2, FGFR2, FHIT, FHL1, FILIP1, FILIP1L, FIRRM, FLG, FLI1, FLT1, FMN1, FMNL1, FMO4, FMO5, FOLR1, FOSL1, FOXB1, FOXD1, FOXE1, FOXJ2, FOXK1, FOXL2, FOXL2NB, FOXM1, FOXO4, FOXP1, FOXP3, FRAS1, FRMD4B, FRMD5, FRMD6, FRY, FSCN2, FTH1, FUT3, FXYD3, FYB2, FZD5, FZD6, G0S2, GABBR1, GABBR2, GABRA3, GABRE, GAD1, GALNT11, GALNT14, GALNT18, GALNT6, GAREM1, GARIN1A, GARIN1B, GARNL3, GAS1, GAS6, GAS7, GASK1B, GATM, GBA1, GBGT1, GCA, GCHFR, GCNT2, GCNT4, GDAP1, GDPD2, GDPD5, GFI1, GFOD1, GGN, GGT1, GHR, GIMAP2, GJA1, GJB2, GJB3, GJB4, GJB5, GJC2, GKAP1, GLB1L2, GLCCI1, GLIPR2, GLIS2, GLRB, GLRX, GLS2, GLT8D2, GMPR, GNA15, GOLGA6L10, GOLGA7B, GOLGA8M, GOLGA8N, GOLGA8R, GOLT1A, GP6, GPAT3, GPR137B, GPR143, GPR153, GPR158, GPR176, GPR27, GPR39, GPR87, GPRASP2, GPRASP3, GPRC5A, GPRC5B, GPSM3, GRAMD4, GREP1, GRHL3, GRID2IP, GRIN1, GRIP2, GRM4, GRTP1, GSAP, GSTO1, GTF2H2C, GTF2I, GTF2IRD1, GTSE1, GULP1, GXYLT2, H2BC11, H4C14, HAND1, HBEGF, HCLS1, HCN3, HDAC11, HDAC7, HDAC9, HDHD3, HEBP1, HERC6, HES2, HES6, HFE, HHIPL1, HID1, HIPK2, HIVEP1, HIVEP2, HJURP, HK2, HKDC1, HLA-DQB1, HMGA2, HMGCLL1, HMGN2, HMMR, HOATZ, HOMER3, HOOK1, HOXC13, HPCAL4, HPDL, HROB, HS3ST4, HS3ST5, HS6ST2, HSD11B1, HSH2D, HSPA12B, HSPA4L, HTR2C, HYDIN, IBA57, ICAM2, IFI16, IFI27L2, IFI44, IFI6, IFIT2, IFIT3, IFITM2, IGDCC3, IGDCC4, IGFBP3, IGFBP4, IGFBP6, IGFBP7, IGFL1, IGFL4, IGFN1, IGSF5, IGSF9, IKBKE, IKZF1, IKZF2, IL12RB1, IL15, IL15RA, IL17RD, IL18, IL18R1, IL1A, IL1B, IL1R2, IL20RB, IL22RA1, IL27RA, IL2RG, IL31RA, IL32, IL36RN, IL4R, IL6, IL6R, IL9R, ILDR1, ILDR2, INA, INAFM2, INHBA, INKA2, INMT, INPP1, INPP5D, IP6K3, IQCB1, IQCJ-SCHIP1, IQCK, IQGAP2, IQGAP3, IRAG1, IRAK1BP1, IRAK2, IRF8, IRS1, IRS2, IRX4, ISYNA1, ITGA2, ITGA3, ITGA6, ITGAM, ITGB3, ITGB4, ITGB5, ITGB6, ITPKB, IVL, JAG1, JAK3, JAML, JCAD, JPH2, JPH3, JUN, KALRN, KANK1, KANK2, KBTBD8, KCNA10, KCNC4, KCNE5, KCNG1, KCNH2, KCNH7, KCNJ15, KCNJ16, KCNJ2, KCNJ5, KCNK1, KCNK3, KCNK6, KCNMB3, KCNQ3, KCNQ4, KCNV1, KCTD1, KCTD4, KHDRBS3, KIAA0040, KIAA0513, KIAA1217, KIAA1549L, KIAA1755, KIF13B, KIF18A, KIF18B, KIF20A, KIF23, KIF24, KIF2C, KIF4A, KIF5C, KIF7, KIFC3, KIRREL1, KISS1, KIT, KITLG, KLC3, KLF12, KLF7, KLHL25, KLHL26, KLK6, KLK8, KLRC1, KLRG1, KLRK1, KMO, KRAS, KRT14, KRT15, KRT17, KRT2, KRT6A, KRT72, KRT79, KRT80, KRTAP2-3, L1CAM, LAD1, LAMA1, LAMA3, LAMA5, LAMB3, LAMB4, LAMC2, LAMP3, LANCL3, LAPTM5, LARGE2, LARP6, LAYN, LBH, LBX2, LCMT2, LCN12, LDAF1, LETM2, LGALS13, LGALS14, LGI1, LGI2, LGR6, LHFPL2, LHX4, LHX5, LIAT1, LIF, LIMCH1, LIMK2, LIMS4, LIN7A, LIPC, LIPH, LITAF, LLGL2, LMCD1, LMNTD2, LMOD1, LMTK1, LOC107986768, LOC122539214, LOXL2, LOXL4, LPAR1, LPAR3, LPAR5, LRATD1, LRATD2, LRCH2, LRFN1, LRGUK, LRIG1, LRMDA, LRP11, LRP2, LRP3, LRP5, LRPAP1, LRRC20, LRRC27, LRRC37A3, LRRC42, LRRC4B, LRRC75A, LRRC75B, LRRN1, LRRN2, LRRN3, LRRN4, LSR, LTB, LTBP2, LUM, LURAP1, LURAP1L, LY6G5C, LY6G6C, LYNX1, LYPD6, LYPD6B, LYRM1, LYSMD2, LZTS3, MAB21L3, MAB21L4, MACC1, MACROD2, MADD, MAFB, MAGEA10, MAGEA9B, MAGEB2, MAGI3, MAL, MAN1A1, MANBA, MANSC1, MAOA, MAP1B, MAP2, MAP3K20, MAP3K7CL, MAP6, MAP6D1, MAPK11, MAPK13, MAPK4, MAPK8IP1, MAPKAPK3, MARCHF1, MARCHF10, MARCHF4, MARCHF9, MARCKS, MARK1, MARK4, MARVELD2, MARVELD3, MAST1, MAT1A, MATCAP2, MB21D2, MBOAT2, MBP, MCC, MCF2L, MCF2L2, MCOLN2, MCOLN3, MCRIP2, MDFIC, MDK, MDM4, ME3, MECOM, MEGF11, MEGF6, MEIS3, MELTF, MERTK, MEST, MET, METTL17, METTL18, METTL21C, MFGE8, MFHAS1, MFSD6, MFSD6L, MIA, MICA, MIEF2, MINDY4, MISP, MITF, MKI67, MKRN2OS, MLKL, MLLT6, MLPH, MLXIP, MME, MMP12, MMP16, MMP23B, MMRN2, MMS22L, MNMIP1, MOB3C, MOCS1, MORC4, MOV10, MOXD1, MPC2, MPIG6B, MPP2, MPP7, MPZL2, MPZL3, MRAP2, MRAS, MRNIP, MROH6, MS4A15, MSANTD3, MSANTD3-TMEFF1, MSH5, MSI2, MSLN, MSRA, MST1R, MSX1, MT1G, MT1H, MT2A, MTCL1, MTHFD2L, MTMR10, MTMR11, MTMR7, MUC1, MUC12, MUC19, MUC20, MUC3A, MUC5B, MUTYH, MVB12B, MXD3, MYBL1, MYBL2, MYC, MYCBPAP, MYEF2, MYEOV, MYH14, MYH15, MYLK, MYO16, MYO1A, MYO1D, MYO5B, MYO7A, MYOF, MYOM1, MYORG, MYRFL, MYRIP, MYZAP, NAALAD2, NACAD, NANOS1, NANP, NAV3, NAXE, NBEA, NBEAL2, NBL1, NCAM1, NCAPG, NCAPH, NCF2, NCMAP, NCOA7, NCR3LG1, NDC80, NDRG2, NECTIN1, NECTIN2, NECTIN4, NEDD4L, NEDD9, NEFH, NEFL, NEIL1, NEK11, NEK2, NEMP2, NEURL3, NF2, NFATC2, NFE2L3, NFIX, NFKBIE, NFKBIZ, NGF, NHERF2, NHLH2, NHLRC1, NHLRC3, NHSL1, NHSL3, NIBAN1, NINL, NIPA1, NIPAL3, NKAIN4, NLRC5, NLRP1, NLRP10, NLRP3, NNT, NOG, NOL4L, NOS1AP, NOS3, NOTCH1, NOTCH3, NOXA1, NPAS2, NPAS3, NPDC1, NPFFR2, NPHP1, NPL, NPM2, NPNT, NPPB, NQO1, NR1D1, NR1H3, NR2F2, NR3C2, NRCAM, NRG1, NRIP3, NRK, NRN1L, NRP1, NRP2, NRTN, NRXN3, NSMF, NT5C2, NT5DC3, NT5DC4, NT5E, NTAN1, NTN1, NTNG1, NTRK3, NUAK1, NUDT4, NUDT4B, NUP210, NUPR1, NXN, NXNL2, NXPH4, NYNRIN, OAS1, OAS2, OAS3, OASL, OBSCN, OCIAD2, OCLN, ODAPH, OGDH, OGDHL, OGFRL1, OIP5, OLFML2A, OLFML3, OLR1, OPRD1, OR10A6, OR2I1, OR5H14, OR5H15, ORAI2, ORAI3, OSBPL3, OSBPL5, OSBPL7, OSGIN1, OSMR, OVCH2, OXTR, P2RY2, P2RY6, P3H3, P4HTM, PAAF1, PABPC1L, PACSIN1, PADI2, PAGE4, PAK6, PAMR1, PAPPA2, PAQR4, PAQR5, PARD3B, PARD6A, PARD6B, PARP3, PASD1, PATJ, PBK, PBX1, PCBP4, PCDH1, PCDH11X, PCDH7, PCDHGA10, PCDHGA11, PCDHGB1, PCDHGB4, PCDHGB5, PCGF5, PCK2, PCLO, PCNX2, PCSK4, PDE1C, PDE2A, PDE4C, PDE7A, PDGFA, PDGFD, PDIK1L, PDK4, PDLIM1, PDLIM4, PDZD2, PDZK1, PEAK1, PEAR1, PEG10, PEG3, PELI3, PER3, PERM1, PEX11G, PEX3, PFKP, PGBD4, PGBD5, PHF19, PHLDA1, PHLDA3, PHLDB1, PHLPP2, PIDD1, PIEZO1, PIF1, PIGM, PIK3CD, PIP5K1B, PISD, PIWIL4, PKD1L2, PLA2G4A, PLA2G4C, PLA2R1, PLAAT3, PLAAT4, PLAC1, PLAU, PLAUR, PLCB2, PLCB4, PLCG2, PLCXD3, PLD5, PLEC, PLEK2, PLEKHA6, PLEKHA7, PLEKHG2, PLEKHG3, PLEKHG4, PLEKHH1, PLIN4, PLIN5, PLK3, PLK4, PLLP, PLPP1, PLPP2, PLPP3, PLPP6, PLS1, PLXNA2, PLXNB1, PMAIP1, PNMA2, PNMT, POC1A, PODXL, POGK, POLH, POLQ, PON3, POSTN, POU2F2, POU4F1, POU5F1B, PPL, PPM1H, PPP1R12B, PPP1R14A, PPP1R1C, PPP1R26, PPP1R3E, PPP1R3F, PPP1R9A, PPP2R2C, PPT2, PRAP1, PRCD, PRDM1, PRELID2, PRICKLE1, PRICKLE2, PRICKLE4, PRKAA2, PRKAR1B, PRKX, PRLR, PRNP, PRODH, PROM1, PROM2, PRPH2, PRPS2, PRR20G, PRR22, PRR5-ARHGAP8, PRR5L, PRRT2, PRSS12, PRSS23, PRXL2A, PRXL2B, PSAT1, PSCA, PSD3, PSEN2, PSG1, PSG11, PSG2, PSG4, PSG5, PSG7, PSG8, PSG9, PSORS1C1, PSORS1C2, PSTPIP2, PTAFR, PTCHD1, PTCHD4, PTGR3, PTGS2, PTHLH, PTPN1, PTPRD, PTPRG, PTPRJ, PTPRK, PTPRM, PTPRN, PTPRQ, PTPRU, PWWP3B, PYCARD, PYHIN1, QPCT, QTGAL, RAB11FIP1, RAB11FIP4, RAB17, RAB19, RAB25, RAB27B, RAB33B, RAB36, RAB38, RAB3B, RAB40A, RABL2A, RAC2, RAG1, RAI1, RALGPS1, RAMP1, RAP1GAP2, RAPGEF3, RAPGEF5, RARRES1, RARRES2, RASA3, RASAL1, RASGEF1B, RASGRF1, RASGRP1, RASL11A, RASSF4, RASSF5, RAVER2, RBM11, RBM20, RBMS3, RCAN1, RDH13, REEP6, RELB, RENBP, RESF1, RETREG1, REXO5, RFC3, RFESD, RFFL, RFLNA, RFTN1, RFXAP, RGCC, RGL1, RGMA, RGPD5, RGPD6, RGPD8, RGS2, RGS20, RGS9, RHBDF2, RHOBTB3, RHOF, RHPN2, RIC3, RIMKLB, RIMS2, RIMS3, RIPOR1, RIPOR2, RIPOR3, RMI2, RNASE7, RND3, RNF125, RNF128, RNF144B, RNF152, RNF182, RNF208, RNF43, ROBO3, ROR1, ROR2, RP1L1, RP2, RPS6KA2, RRAD, RRAGD, RRM2B, RSAD2, RTKN, RTL6, RTL9, RUNX2, RWDD2A, S100A10, S100A13, S100A14, S100A16, S100A3, S100A4, S100A6, S100A9, S100Z, S1PR3, SAA1, SAA2, SACK1A, SAMD10, SAMD12, SAMD14, SAMD4A, SAMD9, SAMD9L, SAMHD1, SAPCD2, SATB1, SCAMP5, SCART1, SCCPDH, SCD5, SCEL, SCHIP1, SCIN, SCLY, SCML1, SCML2, SCN3B, SCNN1A, SCRN1, SCUBE3, SDCBP2, SDR42E1, SDSL, SEC14L5, SEC31B, SECTM1, SEL1L3, SELENOP, SEMA3A, SEMA3C, SEMA3F, SEMA4D, SEMA5A, SEMA6A, SEPTIN8, SERAC1, SERPINA1, SERPINB2, SERPINB5, SERPINB8, SETBP1, SFI1, SFN, SFTA2, SGIP1, SGK3, SGMS2, SGPL1, SH2D1B, SH2D2A, SH2D4A, SH3BGRL2, SH3GL3, SH3RF2, SHB, SHC2, SHCBP1, SHFL, SHROOM1, SHROOM2, SHROOM3, SIGIRR, SIGLEC11, SIGLEC16, SIGLEC6, SIK3, SIRAL2, SIRPA, SIRPB2, SIX1, SIX4, SKA1, SKA3, SLAIN1, SLBP, SLC11A2, SLC12A3, SLC12A7, SLC13A3, SLC14A1, SLC15A1, SLC15A2, SLC16A13, SLC16A5, SLC17A5, SLC18A3, SLC1A3, SLC1A4, SLC20A1, SLC22A1, SLC22A23, SLC22A31, SLC25A10, SLC25A12, SLC25A23, SLC25A29, SLC25A30, SLC26A2, SLC27A2, SLC2A12, SLC2A6, SLC30A1, SLC30A2, SLC31A2, SLC35B4, SLC35D1, SLC35F3, SLC38A11, SLC44A1, SLC44A3, SLC45A3, SLC45A4, SLC46A1, SLC46A3, SLC48A1, SLC52A1, SLC52A3, SLC5A12, SLC60A1, SLC6A12, SLC6A20, SLC6A9, SLC7A4, SLC7A6, SLC8A1, SLC8A2, SLC9A2, SLC9A5, SLC9A7, SLCO1A2, SLCO1B3, SLCO2A1, SLCO3A1, SLCO4C1, SLFNL1, SLIT2, SLITRK4, SLITRK6, SLPI, SMAD1, SMC4, SMIM10L2B, SMIM22, SMIM29, SMIM5, SMO, SMPD1, SMPDL3A, SMURF2, SNAI2, SNAP91, SNCA, SNCAIP, SNCG, SNRPN, SNTN, SNX21, SNX29, SORBS2, SORCS2, SORL1, SOWAHA, SOWAHB, SOX13, SOX14, SOX15, SOX7, SOX9, SPA17, SPATA18, SPATS2L, SPC24, SPC25, SPDYE2, SPEF2, SPEG, SPINDOC, SPINT1, SPINT2, SPMIP6, SPMIP9, SPNS2, SPOCD1, SPOCK2, SPP1, SPR, SPRED3, SPRN, SPRR1B, SPRR2D, SPRR3, SPRY1, SPRY4, SPRYD4, SPSB4, SPTAN1, SPTBN1, SPTBN2, SQOR, SQSTM1, SRCIN1, SRPX2, SSC4D, SSH1, SSUH2, ST14, ST6GALNAC1, ST8SIA5, STAB1, STAP2, STAT4, STC2, STEAP1B, STEAP3, STEAP4, STING1, STK32C, STK33, STK39, STMN3, STOML1, STOML3, STON1, STON2, STPG3, STPG4, STS, STX11, STX19, STX3, STXBP6, STYK1, STYXL2, SUGCT, SULF2, SUN1, SUSD3, SUSD4, SUSD6, SVEP1, SVIL, SVIP, SVOP, SVOPL, SYK, SYN3, SYNJ2, SYNJ2BP-COX16, SYNPO2, SYPL2, SYT1, SYT14, SYT15B, SYT16, SYT5, SYTL1, SYTL2, SYTL3, SYTL4, SYTL5, TAB3, TAC4, TACC3, TACR1, TACSTD2, TAF1L, TAF7L, TAGLN, TAPBPL, TAS2R14, TBC1D10C, TBC1D16, TBC1D3B, TBC1D8, TBKBP1, TBL1X, TCAF2, TCEA2, TCEAL7, TCF7, TCIM, TCN2, TDRD12, TEAD4, TEC, TEF, TEK, TEKT3, TENM2, TENM4, TENT5B, TENT5C, TEX9, TFCP2L1, TFE3, TFPI2, TGFA, TGFB1I1, TGFB3, TGFBI, TGFBR3L, TGM1, TGM2, TGM5, THAP10, THBS1, THRA, THSD4, THSD7A, THTPA, TICAM1, TIE1, TIMP4, TINAGL1, TIPE3, TKFC, TLCD4, TLCD5, TLR3, TLR4, TLR7, TM4SF19, TM6SF1, TM7SF2, TM7SF3, TMC1, TMC5, TMCC2, TMEM106C, TMEM116, TMEM123, TMEM125, TMEM131L, TMEM139, TMEM140, TMEM170B, TMEM178A, TMEM178B, TMEM198, TMEM200B, TMEM217, TMEM229B, TMEM236, TMEM238, TMEM253, TMEM255A, TMEM255B, TMEM265, TMEM266, TMEM268, TMEM38A, TMEM40, TMEM47, TMEM51, TMEM52B, TMEM59L, TMEM63A, TMEM71, TMEM79, TMEM86A, TMEM98, TMIGD2, TMPRSS11A, TMPRSS11E, TMPRSS13, TMPRSS2, TMSB15B, TMSB4X, TMT1A, TMTC1, TMTC2, TMX4, TNC, TNF, TNFRSF10B, TNFRSF10C, TNFRSF12A, TNFRSF14, TNFRSF19, TNFRSF21, TNFRSF25, TNFRSF9, TNFSF10, TNFSF12, TNFSF15, TNFSF4, TNFSF9, TNIP1, TNIP3, TNNI1, TNNT1, TNNT2, TNNT3, TNS1, TNS4, TNXB, TOB1, TOE1, TOM1L1, TOMM34, TOP2A, TOP6BL, TOR4A, TOX, TP63, TPCN1, TPRG1, TPRN, TRAF1, TRAIP, TRANK1, TREM1, TREML4, TRERF1, TREX1, TRIM16, TRIM2, TRIM22, TRIM29, TRIM45, TRIM55, TRIM69, TRIM8, TRIML1, TRMT2B, TRMT9B, TRNP1, TRPM6, TRPS1, TRPV3, TRPV6, TSKS, TSLIG3C, TSPAN1, TSPAN11, TSPAN13, TSPAN15, TSPAN18, TSPAN2, TSPAN4, TSPAN5, TSPAN8, TTC12, TTC22, TTC23L, TTC28, TTC9, TTLL7, TTN, TTPA, TTYH1, TUBA1A, TUBB2B, TUFT1, TWIST1, TXK, TXNIP, TYMS, TYRP1, UACA, UBD, UBE2QL1, UCHL1, UCK1, UCP1, UCP2, UGCG, UGT8, UHRF1, ULBP2, UNC13A, UNC13C, UNC5B, UNC5CL, UPB1, UPK1B, UPK2, UPK3B, USP13, USP2, USP27X, USP49, USP53, USP54, UTRN, UTS2, VAMP1, VANGL2, VASH1, VASN, VAV1, VCX, VCX3A, VDR, VEGFA, VIM, VIPR1, VSTM1, VSTM5, VTCN1, VWA2, VWA5A, VWA7, WARS1, WASF1, WDR25, WDR54, WDR62, WDR72, WDR91, WDTC1, WFDC2, WFIKKN1, WHRN, WLS, WNK4, WNT10A, WNT3, WNT4, WNT5A, WNT6, WNT7B, WNT9A, WSCD1, WWC1, WWC3, WWP1, XAF1, XCL1, XDH, XG, XK, XYLB, YAP1, YY2, ZBED2, ZBED3, ZBED8, ZBTB4, ZBTB7C, ZC3H12A, ZC3H12C, ZCWPW1, ZDHHC14, ZEB2, ZFHX2, ZFHX4, ZFP3, ZFPM1, ZFTA, ZHX2, ZIK1, ZMAT1, ZMAT3, ZMIZ2, ZMYND11, ZMYND15, ZNF136, ZNF165, ZNF175, ZNF181, ZNF185, ZNF219, ZNF334, ZNF35, ZNF362, ZNF367, ZNF385A, ZNF385C, ZNF391, ZNF433, ZNF443, ZNF444, ZNF503, ZNF512B, ZNF530, ZNF579, ZNF594, ZNF610, ZNF620, ZNF711, ZNF75A, ZNF774, ZNF782, ZNF799, ZNF827, ZP1, ZSCAN16, ZSCAN18, ZSCAN31, ZSCAN4
Column: 18_2025_5991_MOESM3_ESM.xlsx-Sheet1-Supplementary_Table_2_Up-_and_down-regulated_genes_in_TCF7L2-depleted_EVT_compared_to_control_EVT

Genes (1561): A1BG, AACS, AADACL3, ABCA7, ABCD1, ABRACL, ACAN, ACBD3, ACOT4, ACOX2, ACP6, ACSL4, ACTB, ACTL10, ACTR3, ACTR6, ACVR1, ADA, ADAM12, ADAM19, ADAM28, ADAM33, ADAM9, ADAMTS1, ADAMTS20, ADAMTS3, ADAMTS4, ADAP2, ADCY2, ADCY7, ADGRG6, AFAP1, AFAP1L1, AGPAT4, AGTR1, AIF1, AIF1L, AIRE, AJAP1, AK5, AKAP19, AKAP5, AKAP7, AKT1, ALDH18A1, ALDH1B1, ALDH1L2, ALDH2, ALDH3B1, ALDH8A1, ALG9, ALKBH2, ALKBH7, ALOX15B, AMIGO2, AMMECR1L, AMPD2, AMZ1, ANGPT4, ANGPTL4, ANKDD1A, ANKRD13A, ANKRD18A, ANKRD24, ANKRD30A, ANKRD50, ANKRD53, ANO7, ANP32E, ANPEP, ANTXR2, ANXA4, ANXA6, AP3S1, APAF1, APBB1IP, APCDD1, APLP1, APOC1, AQP11, AQP9, ARB2A, ARFGAP3, ARHGAP10, ARHGAP31, ARHGAP33, ARHGAP45, ARHGEF16, ARHGEF2, ARHGEF33, ARHGEF37, ARHGEF7, ARID3A, ARL13B, ARL6, ARL6IP5, ARMC2, ARPC1B, ARPC2, ARPC5, ARSG, ARSK, ASAP3, ASCL2, ASIC1, ASMTL, ASPH, ASPSCR1, ATAD1, ATF7IP2, ATG12, ATG4C, ATM, ATOH8, ATOSB, ATP11C, ATP13A2, ATP2A3, AXIN1, AXIN2, B2M, B3GNT7, B4GALT3, B4GALT4, B4GALT7, BACC1, BAD, BAIAP2L1, BAK1, BBOF1, BDH2, BEAN1, BEND3, BHLHA15, BIN2, BLTP3B, BMF, BMP4, BNIP3, BOLA3, BORCS8-MEF2B, BPNT2, BRI3, BRICD5, BRWD3, BTN3A2, BZW2, C11orf24, C12orf57, C18orf54, C1QTNF12, C1QTNF6, C1orf167, C1orf54, C2, C2orf76, C3orf18, C6orf141, C8orf88, CA2, CACNA1G, CACNA1S, CACNB3, CADPS2, CALCB, CALD1, CALHM2, CALHM3, CALHM6, CALM3, CALU, CAMTA1, CAP1, CAPG, CAPN12, CARD19, CARD6, CASKIN1, CASTOR1, CATSPERZ, CAV2, CAVIN3, CAVIN4, CBFA2T3, CBL, CBLB, CCDC107, CCDC134, CCDC170, CCDC62, CCDC78, CCDC80, CCDC88A, CCL25, CCNB1, CCNE1, CCNG2, CCNQ, CCNYL1, CCR1, CCR7, CCSER1, CD151, CD22, CD276, CD7, CDC34, CDC37, CDC42EP1, CDC42SE2, CDH12, CDH5, CDHR1, CDK17, CDK19, CDK7, CDKL2, CDKN1C, CDON, CDR2, CEBPB, CELA1, CENPX, CEP104, CEP170, CERCAM, CERS5, CETN3, CETP, CFAP107, CFAP206, CFAP36, CFAP58, CFAP99, CGB1, CGB2, CGB3, CGB5, CGB7, CGB8, CGREF1, CHADL, CHAMP1, CHD3, CHMP1B, CHMP2B, CHORDC1, CHRM1, CHRM5, CHRNA1, CHRNA5, CHRNE, CHST10, CHST7, CHSY1, CHSY3, CILK1, CILP2, CKAP4, CLEC7A, CLN5, CMC4, CMKLR2, CMTM3, CMTM4, CMTM8, CNMD, CNN2, CNPY2, CNPY4, CNTNAP3, COG6, COL11A1, COL15A1, COL21A1, COL26A1, COL27A1, COL4A1, COL4A2, COL5A1, COL5A2, COL9A3, COLGALT1, COMMD3-BMI1, COMMD6, COPA, COPZ2, CORO6, CORO7-PAM16, COTL1, COX6C, COX8C, COXFA4L3, CPED1, CPM, CPNE8, CPS1, CPT1A, CPXM1, CPZ, CRABP1, CRABP2, CRAT, CREB3L2, CRISPLD1, CRLF3, CROCC, CRY1, CRYBG3, CRYGN, CSF2RB, CSGALNACT1, CSGALNACT2, CSH1, CSH2, CSHL1, CST1, CTSC, CTSK, CTSL, CTSV, CTTNBP2, CTXND2, CUL4B, CUX1, CXCR4, CYB5R3, CYFIP1, CYFIP2, CYP26B1, CYP39A1, CYRIB, CYS1, DACH2, DAW1, DAZL, DBI, DBNL, DCAF13, DCST2, DCXR, DENND1A, DENND2A, DENND5B, DEPDC7, DFFB, DHRS3, DHX57, DHX58, DIO2, DIP2B, DIPK1B, DLAT, DLK2, DLX3, DLX4, DLX5, DLX6, DNAAF9, DNAJB13, DNAJB4, DNAJC10, DNAJC15, DNAL1, DNLZ, DNM2, DNMT3L, DOCK5, DOP1B, DPP10, DPPA2, DPPA3, DPPA4, DRC1, DRC11, DRC12, DRC8, DSC2, DSEL, DSTN, DTX4, DUOX2, DUOXA1, DUOXA2, DYNC1LI1, DYNC2H1, DYNLL2, DZANK1, ECHDC3, EDEM2, EEF1A1, EEF1AKMT4, EEF1G, EEF2, EEPD1, EFHD2, EFNA1, EFNA4, EGF, EGR3, EHBP1, EHD3, EIF1, EIF4E1B, EIF4EBP2, ELF4, ELFN2, ELMO1, ELOVL2, ELOVL4, ELOVL5, ENTPD7, EOGT, EPAS1, EPHB3, EPO, EPOR, ERBB2, ERBB3, ERICH5, ERO1A, ERVH48-1, ERVV-1, EVA1B, EVI5L, EXOC3L1, EXOSC5, EXTL2, EXTL3, FABP5, FABP7, FADS3, FAM110A, FAM110B, FAM114A1, FAM117A, FAM117B, FAM133A, FAM149A, FAM153A, FAM162B, FAM163A, FAM167B, FAM168B, FAM171A2, FAM174A, FAM174B, FAM217B, FAM78A, FAM81A, FAM89A, FAM8A1, FANCE, FARS2, FASN, FAT2, FBLIM1, FBXL17, FBXL18, FBXO9, FCGRT, FERMT2, FES, FFAR1, FGD1, FGFR1, FGFR3, FGFRL1, FGL1, FHL2, FHOD3, FIBCD1, FIGNL2, FKBP14, FKBP7, FLT4, FLYWCH2, FN1, FOS, FOSB, FOXD2, FOXI3, FOXJ3, FOXN1, FOXO1, FRAT2, FRMPD1, FRYL, FSCN1, FSD1L, FSTL3, FUT8, FYB1, FZD4, GAA, GAL, GAL3ST1, GALC, GALK1, GALM, GALNT1, GALNT2, GALNT3, GANAB, GAS2L1, GAST, GATA2, GATA6, GBE1, GBP1, GCH1, GCK, GCM1, GCN1, GCSH, GDPD1, GDPD4, GFUS, GGCX, GGTA1, GH2, GIT1, GJA5, GJB7, GJC1, GKN1, GLIPR1, GLRX5, GLUD1, GM2A, GMCL1, GMDS, GMIP, GNAL, GNB4, GNB5, GNE, GNG4, GNL2, GP1BA, GPATCH11, GPBAR1, GPC2, GPC4, GPR132, GPR137, GPR141, GPR146, GPR150, GPR17, GPR180, GPR32, GPR68, GPR78, GPRIN3, GPSM2, GPX8, GRAMD1B, GRAP, GRB2, GRHL1, GRIN2D, GRK3, GRK4, GRK5, GRPEL2, GSK3B, GTF2A2, GTF3C6, GYG2, GYS1, H1-8, H2AC19, H2BC9, H3-7, HAGHL, HAP1, HAPLN3, HAVCR1, HBE1, HBZ, HCAR1, HCFC1R1, HDAC5, HDIP1, HDLBP, HEATR5B, HEBP2, HEG1, HEPH, HEPHL1, HERC1, HERC4, HEYL, HHLA1, HINT1, HIP1, HLA-C, HLA-DOB, HLA-E, HLA-G, HLTF, HMGN3, HMOX1, HNF4G, HNRNPA0, HOMER1, HOXA13, HOXB2, HOXC6, HOXC9, HPGD, HPSE, HS3ST1, HS3ST3A1, HS3ST3B1, HS6ST1, HSPG2, HTRA1, HTRA4, HUNK, HYCC1, HYKK, ICA1L, ICAM3, ICAM5, ICOSLG, ID1, ID4, IDH1, IDH2, IER3IP1, IFFO1, IFNAR2, IGF2, IGF2BP3, IGFL2, IGFL3, IGIP, IGSF3, IGSF8, IKZF3, IL10RA, IL13RA1, IL17D, IL1R1, IL1RAP, IL20RA, IL2RB, IL34, IL6ST, IMPA1, IMPA2, ING1, INPP4B, INPP5B, INSYN2A, IPMK, IQCE, IQSEC1, IRF2BPL, ISL1, ISM2, ISOC2, ITGA1, ITGA5, ITGB1, ITGB8, ITIH3, ITLN1, ITM2B, ITPA, ITPRIP, ITSN2, IWS1, JAG2, JAM2, JAM3, JARID2, JAZF1, JPT1, KANK4, KANTR, KCNE3, KCNF1, KCNK12, KCNK13, KCNK4, KCNN1, KCTD12, KDELR1, KDELR2, KDELR3, KDM1A, KDM1B, KGD4, KIAA1210, KIAA1671, KIF12, KIF19, KIF21A, KIF26B, KIFAP3, KISS1R, KLB, KLF10, KLF13, KLF15, KLF9, KLHL15, KLHL2, KLHL24, KLHL30, KLHL5, KLHL8, KLRG2, KRT19, KRT222, KRTAP17-1, KRTAP29-1, L1TD1, L2HGDH, L3MBTL1, LAIR2, LAMA4, LAPTM4B, LCNL1, LCP1, LDHB, LDLR, LDLRAD2, LDLRAD3, LEPROTL1, LGALS1, LGALS3, LGSN, LHB, LHFPL6, LIFR, LIMA1, LIMS1, LIMS2, LIN28A, LIPA, LIPK, LIX1L, LMO2, LMTK3, LNPK, LNX2, LOC102724428, LOXL1, LPAR2, LPCAT1, LPCAT2, LRCOL1, LRRC15, LRRC3, LRRC32, LRRC45, LRRC63, LRRC8C, LRRFIP1, LSP1, LTBP4, LTK, LTN1, LVRN, LY6E, LY6K, LY6L, LY6S, LYPD3, LYRM7, LZTS1, MACIR, MACO1, MAFA, MAG, MAGED1, MAGED4, MAGED4B, MAMDC2, MAN1A2, MANBAL, MANEA, MAP3K15, MAP3K3, MAP3K4, MAP4, MAP4K5, MAP7D3, MAPK12, MAPK8IP2, MAPRE3, MAPT, MARVELD1, MATN3, MBD2, MBNL2, MCAM, MCRIP1, MCTP2, MEGF9, MEPE, MEX3A, MEX3B, MEX3D, MFAP2, MFAP5, MFSD2A, MGAT2, MGAT4A, MGAT5, MGAT5B, MGST1, MICAL1, MICAL3, MICALL2, MICB, MILR1, MMP11, MMP14, MMP15, MMP2, MOB3A, MOCOS, MORF4L1, MORF4L2, MORN2, MOSPD3, MPC1, MPHOSPH9, MRC2, MRGPRX1, MRLN, MSANTD7, MSI1, MSMO1, MSRB3, MST1, MTCL2, MTMR2, MTMR9, MTSS2, MXD4, MXRA8, MYCL, MYCN, MYL10, MYL11, MYL4, MYL7, MYLK3, MYMX, MYO10, MYO18A, MYO1E, MYO7B, MYPOP, N4BP3, NALF2, NAV1, NBPF1, NBPF10, NBPF14, NBPF19, NBPF20, NBPF26, NBPF9, NCALD, NCF1, NCKAP1, NCKAP5L, NCOA1, NCS1, NDEL1, NDUFAF2, NES, NEURL2, NEXN, NFASC, NFATC1, NFXL1, NFYB, NGFR, NHS, NID2, NIPAL1, NKAIN1, NLGN2, NLN, NLRP9, NMRK2, NMUR2, NOS2, NOTCH2, NOTCH2NLR, NOTUM, NPAS1, NPB, NPHP3, NPR1, NPTX2, NR6A1, NRBP1, NREP, NRIP1, NRXN2, NT5DC2, NTN4, NUP153, NUTM2D, NXPH3, OCEL1, ODC1, ODF2L, OLFML1, OPLAH, OPN3, OPRK1, OR2AT4, OSBPL6, OST4, OSTC, OTUD3, OTUD6B, OXGR1, P3H1, P4HA1, PADI1, PAG1, PAIP2B, PAK3, PALLD, PALM, PALM3, PAQR3, PAQR8, PARD6G, PARVA, PARVB, PBX4, PCDH10, PCDH18, PCED1B, PCOLCE2, PCP4L1, PCSK1N, PCSK5, PCSK6, PCTP, PCYOX1L, PDCL3, PDE3B, PDE4A, PDE6H, PDGFRA, PDIA2, PDIA4, PDIA5, PDK1, PDLIM5, PDZD7, PECAM1, PECR, PEDS1, PELO, PFKFB3, PFKFB4, PFN1, PGC, PGF, PGM1, PGM2L1, PGP, PGRMC1, PHETA2, PHF14, PHLDA2, PHOSPHO1, PHYHD1, PHYHIP, PID1, PIK3CB, PIM3, PIPOX, PITPNB, PITPNM2, PITRM1, PIWIL3, PJA2, PKDCC, PKP4, PLA2G10, PLA2G7, PLAC8, PLB1, PLCD4, PLCE1, PLD4, PLOD1, PLOD2, PLOD3, PLPP7, PLPPR2, PLPPR3, PLS3, PLTP, PLXDC2, PLXNB2, PM20D2, PMM1, POFUT2, POFUT4, POGLUT2, POLR3G, POMC, POMK, POPDC1, POPDC3, PPARG, PPFIA3, PPFIBP2, PPIA, PPIP5K2, PPM1J, PPM1L, PPM1N, PPP1R14B, PPP1R3D, PPP3CA, PPP4R4, PRADC1, PRCP, PRDM16, PRDM5, PRDM9, PRELID3A, PREX1, PRG2, PRKAB2, PRKAG2, PRKAR2B, PRKG1, PROCR, PROS1, PRPS1, PRR9, PRSS21, PRSS22, PRSS41, PRSS53, PRUNE2, PRXL2C, PSENEN, PSIP1, PSMB8, PSMB9, PTCH1, PTCH2, PTEN, PTGDS, PTGER3, PTH1R, PTK2B, PTMA, PTN, PTP4A1, PTPDC1, PTPN3, PTPRE, PTPRF, PTPRS, PVR, PXDC1, PXDN, PXN, PYCR1, QSOX1, R3HDM1, RAB13, RAB2B, RAB3C, RAB6A, RAB7B, RAB8B, RABAC1, RAC3, RACK1, RALBP1, RAP1GDS1, RAP2A, RAP2B, RAP2C, RARS2, RASGRF2, RASSF7, RASSF9, RBFOX2, RBM24, RBM7, RBPMS, RBPMS2, RCC2, RCN2, RCN3, RCOR2, RECK, RELL2, REM2, REPS2, RET, RFPL4B, RFX3, RGS16, RHBDL1, RHOB, RIMBP3, RIMBP3B, RIMBP3C, RNF112, RNF145, RNF157, RNF169, RNLS, ROBO1, ROCK1, RPGRIP1L, RPL10, RPL10A, RPL11, RPL12, RPL13, RPL13A, RPL15, RPL17, RPL18, RPL18A, RPL21, RPL22L1, RPL23, RPL24, RPL26, RPL27, RPL27A, RPL28, RPL29, RPL3, RPL30, RPL31, RPL32, RPL34, RPL35A, RPL37, RPL37A, RPL38, RPL39, RPL4, RPL41, RPL6, RPL7, RPL7A, RPL8, RPLP0, RPLP1, RPLP2, RPN1, RPS10, RPS11, RPS12, RPS14, RPS15A, RPS18, RPS2, RPS20, RPS23, RPS24, RPS27, RPS28, RPS29, RPS3A, RPS4X, RPS6, RPS7, RPS8, RPS9, RPSA, RSPH9, RSU1, RTL8B, RTN2, RTN4R, S1PR2, S1PR5, SACK1G, SACK1H, SAMTOR, SASH1, SBK1, SCAMP1, SCARF2, SCD, SCN9A, SCUBE1, SDK2, SEC14L1, SEC23A, SEC24D, SEC61G, SELENOF, SELENOM, SELENOS, SEMA3E, SEMA4B, SEMA4C, SEMA4F, SEPTIN11, SEPTIN14, SEPTIN2, SEPTIN5, SEPTIN9, SERF1A, SERF2, SERP1, SERPINA10, SERPINB1, SERPINB11, SERPINB12, SERPINB6, SERPINB9, SERPINE2, SERPINI1, SERPINI2, SESN3, SESTD1, SF3B3, SFRP1, SFT2D2, SFTPD, SGCB, SGTB, SH2D3A, SH3BGRL, SH3BP5, SH3GLB1, SH3PXD2B, SHANK1, SHF, SHOX2, SHROOM4, SIM1, SIPA1L2, SIT1, SKIC3, SKIDA1, SKP2, SLC12A8, SLC13A4, SLC16A2, SLC16A3, SLC16A4, SLC16A9, SLC17A9, SLC19A1, SLC1A2, SLC23A2, SLC25A15, SLC25A19, SLC25A24, SLC25A38, SLC25A51, SLC26A1, SLC26A6, SLC27A1, SLC28A2, SLC29A1, SLC2A10, SLC2A13, SLC2A4, SLC30A5, SLC35F5, SLC36A1, SLC38A3, SLC39A14, SLC39A4, SLC39A6, SLC39A7, SLC39A8, SLC41A1, SLC4A11, SLC4A7, SLC50A1, SLC5A11, SLC5A5, SLC6A11, SLC6A19, SLC6A2, SLC6A4, SLC7A1, SLC8A3, SLC9B2, SLCO2B1, SLCO4A1, SLFN5, SLURP2, SMAD3, SMAD6, SMARCC1, SMIM1, SMIM47, SMTN, SMYD3, SNAI1, SNAPC3, SNX5, SNX7, SOAT1, SOBP, SOS2, SOWAHC, SOWAHD, SOX4, SP7, SPARC, SPATA13, SPATA22, SPATA31A1, SPATS2, SPDYE8, SPIN4, SPIRE1, SPMIP8, SRD5A3, SRF, SRGAP2C, SRSF7, SRSF8, SSR3, ST3GAL2, ST6GAL1, ST6GALNAC4, ST8SIA1, STARD3NL, STAT2, STBD1, STEAP1, STIP1, STK26, STT3B, STXBP5, STYX, SUGT1, SULT1A1, SULT1A2, SULT1B1, SULT2B1, SUN3, SUV39H2, SYBU, SYCP2, SYDE1, SYNE1, SYNE3, SYNE4, SYT12, SYT17, SYT8, SYT9, TACR3, TAF5L, TAGLN2, TANGO6, TAP1, TAP2, TBC1D1, TBC1D10A, TBC1D4, TBX1, TCEAL1, TCEAL4, TCF7L1, TCF7L2, TDRD3, TDRD6, TEAD1, TEAD2, TECPR1, TENM1, TESMIN, TET1, TET3, TEX35, TFAP2B, TFDP2, TFPI, TFR2, TGDS, TGFB2, TGFBR2, TH, TIAM1, TIAM2, TIMP2, TLE3, TLE5, TLE6, TLN1, TMC3, TMCC3, TMED7-TICAM2, TMED8, TMEM106A, TMEM108, TMEM134, TMEM135, TMEM14A, TMEM165, TMEM167A, TMEM200A, TMEM220, TMEM256, TMEM263, TMEM31, TMEM41B, TMEM45A, TMEM50A, TMEM74, TMEM82, TMEM91, TMEM97, TMSB10, TNFAIP2, TNFRSF11A, TNFRSF18, TNFRSF1B, TNFRSF8, TNNI2, TNS3, TOGARAM2, TOM1L2, TOMM20, TP53I11, TP73, TPGS2, TPM1, TPM2, TPM4, TPP2, TPRG1L, TRABD2A, TRAF3, TRIL, TRIM65, TRIM71, TRIM73, TRIM9, TRIQK, TRO, TSC22D3, TSLIG3A, TSPAN12, TSPAN9, TSPO, TSPOAP1, TSPYL2, TTC3, TTC39C, TTC8, TTLL10, TTYH3, TUBA1C, TUBB, TUBB3, TUBB6, TULP1, TVP23B, TVP23C, TWIST2, TXLNB, TXNDC15, TYMP, UBALD2, UBASH3B, UBE2K, UBE2U, UBL3, UBTD1, UCHL3, UFC1, UGDH, UGGT1, UPK1A, UPRT, UQCR11, URI1, USP3, USP31, USP32, UTP6, UXS1, VARS1, VASP, VAX2, VCAN, VDAC1, VEPH1, VGLL3, VKORC1, VMA21, VPS33B, VPS37D, VSIR, VWF, WAS, WDR19, WDR86, WIPF1, WIPI1, WNT10B, WNT11, WNT7A, WWTR1, XBP1, YBEY, YBX1, YEATS2, YIF1A, YIF1B, YKT6, YPEL2, YWHAG, ZBTB10, ZBTB33, ZBTB41, ZC3H12B, ZDBF2, ZDHHC13, ZFP42, ZFYVE9, ZG16B, ZHX1, ZKSCAN3, ZMYM2, ZNF124, ZNF143, ZNF22, ZNF275, ZNF285, ZNF432, ZNF438, ZNF439, ZNF449, ZNF487, ZNF532, ZNF609, ZNF652, ZNF699, ZNF710, ZNF850, ZPLD1
Column: 18_2025_5991_MOESM3_ESM.xlsx-Sheet1-Unnamed_1

Paper: PMC12775252
